Paper: PMC10515814
Gene lists read by software from the paper's tables and supplementary files (Rummagene). Names were converted to human gene symbols, whatever the organism studied; row order is not kept.

Column: media-1.xlsx-Supplemental_Table_S2_gRNAs-Paper_Guide_ID
Caption: were added to the oligonucleotide library by PCR using the oligo_amp_FW and oligo_amp_REV primers (**Supplementary Table S1**)
Genes (8): C6orf47 BAG6 PPT2 WHR1 PRB3 CLIC1 MSH5 GPANK1
